Paper: PMC10285252
Gene lists read by software from the paper's tables and supplementary files (Rummagene). Names were converted to human gene symbols, whatever the organism studied; row order is not kept.

Column: mmc1.docx-0-Supplementary_Table_1_The_primer_sequences_of_9_genes_for_RT-qPCR
Caption: Multimedia component 1
Genes (8): GYG2 PLG SLC2A9 SYCE1L SEMA3G CGN RNASE2 SPAG5
